Paper: PMC13694707
Gene lists read by software from the paper's tables and supplementary files (Rummagene). Names were converted to human gene symbols, whatever the organism studied; row order is not kept.

Column: 41540_2026_781_MOESM1_ESM.pdf-0-TF
Genes (7): HOXB13, HOXB6, HOXB9, HOXC10, HOXC8, HOXC9, YY1

Column: 41540_2026_781_MOESM1_ESM.pdf-10-Unnamed_0
Genes (7): ZNF444, ZNF507, ZNF512B, ZNF574, ZNF579, ZNF592, ZNF687
